Gene lists read by software from the paper's tables and supplementary files (Rummagene). Names were converted to human gene symbols, whatever the organism studied; row order is not kept.

Genes (7): MYC, MAFB, FGFR3, CCND1, TP53, MAF, RB1
Column: mjhid-10-1-e2018014.nxml--Candidate_genes
Caption: outcomes and survival in both NDMM and RRMM regardless of the primary high-risk CA (**Table 3**)  SLAM family receptors: their expression and interaction with adaptor proteinsMMSLAMF1 measles virusSLAMF4 CD2SLAMF3SLAMF2SLAMF5SLAMF6SLAMF7SLAMF8unknown

Genes (9): SLAMF9, SLAMF1, CD244, CD48, CD84, SLAMF8, LY9, SLAMF6, SLAMF7
Column: mjhid-10-1-e2018014.nxml--SLAMF_Receptors

Genes (6): SLAMF8, CD84, LY9, SLAMF7, CD48, SLAMF6
Column: mjhid-10-1-e2018014.nxml--Ligands

Paper: PMC5841936
